Paper: PMC12166414
Source: Rummagene, which extracts columns of genes from supplementary tables. Genes are given as human symbols even where the study used another organism, and not in the table's order.

Column: mmc1.pdf-2-Gene_Name
Genes (5): PTGES3, GAPDH, PSPH, FASN, GCLM

Column: mmc1.pdf-3-Protein
Genes (14): HSPA1A, LDHA, VWF, PECAM1, CRP, VCAM1, IL6, GAPDH, CD81, CD9, CCL2, CS, SDHB, ICAM1
